Paper: PMC12356323
Source: Rummagene, which extracts columns of genes from supplementary tables. Genes are given as human symbols even where the study used another organism, and not in the table's order.

Column: mmc3.xlsx-SCR_OneWayAnova_log2intensity-SYMBOL
Genes (1150): AAK1 AATF ABCC1 ABCC3 ABCC5 ABCF1 ABL2 ABLIM1 ABR ABRAXAS1 ACD ACIN1 ACTN4 ADAM11 ADAM17 ADAR ADD2 ADD3 ADGRB2 ADSL AFAP1L1 AFAP1L2 AFDN AFF3 AFF4 AFTPH AGFG1 AGPS AHCTF1 AHNAK AHNAK2 AHSA1 AKAP12 AKAP13 AKAP17A AKT1S1 ALKBH5 AMOTL2 AMPD2 ANAPC1 ANK2 ANKHD1 ANKRD11 ANKRD17 ANKS3 ANLN ANTXR1 ANXA2 AP3D1 AP4E1 APBB1IP APC2 APOL2 ARAP1 ARFGAP1 ARFGAP2 ARFGEF3 ARFIP1 ARHGAP1 ARHGAP11A ARHGAP21 ARHGAP22 ARHGAP23 ARHGAP29 ARHGAP35 ARHGAP5 ARHGEF10 ARHGEF11 ARHGEF12 ARHGEF17 ARHGEF2 ARHGEF40 ARHGEF5 ARHGEF7 ARID1A ARID3A ARK2N ARMC10 ASAP1 ASH1L ASPM ASPSCR1 ASXL2 ATAD2 ATAD5 ATAT1 ATF7IP ATG2B ATL1 ATM ATN1 ATP13A3 ATP2A2 ATP2B1 ATR ATRX ATXN2 ATXN2L AXIN1 AZI2 BABAM1 BACE2 BAD BAG3 BAIAP2L1 BASP1 BAZ1A BAZ1B BAZ2A BCAR3 BCL2L13 BCL3 BCL7B BCL7C BCL9L BCLAF1 BCOR BCR BICC1 BLTP3A BMP2K BMS1 BOD1L1 BPTF BRAP BRCA1 BRD8 BSG BTF3 C10orf88 C19orf47 C1QBP C1orf116 C2CD3 C2CD5 C8orf33 C9orf40 CAAP1 CADPS2 CALD1 CAMKK1 CAMSAP1 CAMSAP2 CAP1 CARMIL1 CARS1 CASP2 CAST CAV2 CBLL1 CBX3 CBX5 CC2D1A CCAR2 CCDC6 CCDC82 CCDC86 CCDC88A CCDC88C CCDC93 CCND1 CCND2 CCNH CCNY CCNYL1 CCT3 CDC16 CDC23 CDC42BPA CDC42BPB CDC42EP3 CDC5L CDCA3 CDCA5 CDK1 CDK11B CDK12 CDK13 CDK17 CDK3 CDKN2AIP CDR2L CENPA CENPC CENPF CEP170 CEP170B CEP250 CEP350 CEP55 CEP78 CGN CGNL1 CHAF1B CHAMP1 CHD1 CHD2 CHD3 CHD4 CHD8 CHEK1 CHERP CIAPIN1 CILK1 CKAP2L CLASP1 CLIC4 CLINT1 CLIP1 CLK3 CLMN CLN3 CLSPN CLSTN1 CLUH CNEP1R1 CNOT12 CNOT2 COBL COIL COL3A1 CORO7 CRAMP1 CREB5 CREBBP CRIP2 CRYBG1 CTNNA1 CTNND1 CTTN CXXC1 DAB2 DAGLB DBN1 DCAF6 DCBLD2 DCDC2 DCLK1 DCP1A DCTN1 DCTN2 DDI2 DDX20 DDX21 DDX24 DDX41 DDX42 DDX47 DDX54 DENND2B DENND4C DGKZ DIDO1 DIXDC1 DKC1 DLG1 DMD DMXL1 DNAH3 DOCK2 DOCK4 DOCK7 DOT1L DPF2 DPH2 DSG2 DSN1 DSP DST DTL DTX3L DYNC1LI1 DYNC1LI2 DYRK1A DYRK2 EBF2 EDC4 EEF1B2 EEF2K EGFR EHBP1 EIF2AK3 EIF3A EIF3G EIF3J EIF4A3 EIF4B EIF4EBP1 EIF4ENIF1 EIF4G1 EIF5B EIF6 ELF1 ELF2 ELF4 ELFN2 ELK4 EML3 EML4 ENTR1 EP300 EPB41L1 EPB41L2 EPB41L3 EPC2 EPS15L1 EPS8 ERBB3 ERBIN ERC1 ERCC5 ERICH1 ESCO2 ESYT2 ETS1 EXOC4 EXTL3 EZH2 F11R FAM199X FAM53B FANCA FARP1 FARSA FASN FBXL6 FGFR4 FIP1L1 FKBP15 FKBP1A FKBP8 FLNA FLNB FMNL2 FNBP1L FNDC3A FOSL2 FOXC2 FOXK1 FOXK2 FRMD6 FRS2 FTO FUBP3 FXR1 FXR2 FYCO1 GAB1 GAK GAPVD1 GART GAS2L3 GATAD2A GBF1 GGNBP2 GIGYF2 GIT2 GLI3 GLYR1 GOLGA1 GOLGB1 GPATCH2L GPATCH8 GPHN GPR161 GPRIN1 GRAMD2B GRK2 GTF2F1 GTF3C1 GTF3C4 GTSE1 GYS1 H1-2 H1-4 HDAC1 HDAC4 HDGF HDGFL2 HELLS HELZ HERC2 HEXIM2 HIRIP3 HIVEP2 HJURP HLA-A HLA-C HMGA1 HNF1B HNRNPA1 HNRNPA2B1 HNRNPC HNRNPD HNRNPLL HNRNPUL1 HOOK1 HP1BP3 HPS5 HS1BP3 HSF1 HSPB1 HTATSF1 HUWE1 IFI16 IFT38 IGF2BP2 IKBKE IL6ST INCENP INF2 INO80B INPP5E INPP5F INTS13 IQSEC1 IRAK2 IRF2BPL IRS1 IRS2 ITPKB ITPR3 ITPRID2 ITSN1 IWS1 JADE1 JAZF1 JCAD JMJD1C JPT1 JPT2 JUN JUNB KANSL1 KAT5 KAT7 KAZN KCTD3 KCTD5 KDM1B KDM5C KHSRP KIAA0586 KIAA1143 KIAA1217 KIAA1671 KIDINS220 KIF11 KIF13B KIF18A KIF18B KIF1B KIF1C KIF20B KIF4A KIZ KLC1 KLC2 KMT2A KMT2D KRI1 KRIT1 KSR1 L3MBTL2 LAMTOR1 LARP1 LARP1B LARP6 LARP7 LASP1 LAT LEMD2 LEMD3 LEO1 LIG1 LIMA1 LIMD1 LIN54 LIN9 LMNA LMO7 LPIN1 LRCH1 LRRC41 LRRC4B LRRK2 LRWD1 LSM11 LUC7L3 LUZP1 LYN LYST MACF1 MAF1 MAP1B MAP1S MAP2 MAP2K3 MAP3K20 MAP3K21 MAP3K3 MAP3K7 MAP3K9 MAP4K4 MAP4K5 MAP7D1 MAPK12 MAPK13 MARK3 MAST4 MAVS MB21D2 MBD1 MCAM MCM2 MCM6 MCRIP2 MDC1 MDN1 MED1 MED26 MEF2A MET MEX3A MEX3D MFAP1 MFF MGRN1 MIA2 MICAL3 MICALL1 MIGA2 MINK1 MISP MKI67 MLF2 MLX MNAT1 MORC2 MORC3 MORC4 MPDZ MPHOSPH8 MPRIP MPZL1 MRGBP MRTFA MSN MTCL1 MTDH MTFR1L MTMR1 MTRR MTSS2 MXRA7 MYBBP1A MYCBP2 MYNN MYO18A MYO1C MYO9B MYOF MYPN NAA35 NAB2 NAP1L4 NASP NAT10 NAV1 NAV2 NAV3 NBN NBR1 NCAPD2 NCAPG NCDN NCK2 NCKAP5L NCOA1 NCOA4 NCOA5 NCOA7 NCOR1 NCOR2 NDC80 NDRG1 NDRG3 NEDD4 NEDD4L NEK1 NELFA NES NF1 NFATC2 NFIC NFIX NFKB1 NFKB2 NFRKB NGDN NHERF1 NHS NHSL1 NHSL3 NIBAN1 NIBAN2 NIFK NIPAL4 NIPBL NKAP NKRF NMD3 NMT2 NOC2L NOL6 NOL8 NOLC1 NOP2 NOP58 NR2C2 NRBP1 NRK NSD1 NSD2 NSMCE4A NSUN2 NUAK1 NUAK2 NUCKS1 NUCLEOLIN NUDCD1 NUDT9 NUFIP2 NUMA1 NUP107 NUP133 NUP153 NUP188 NUP214 NUP35 NUP98 NUSAP1 NVL OBI1 OBSL1 OCIAD1 OCLN OIP5 OPTN ORAI2 ORC1 ORC2 OSBP OSBPL11 OSBPL1A OSBPL3 OSBPL8 OTUB1 OTUD4 PABIR2 PACSIN3 PAK1 PAK2 PAK4 PALLD PANK4 PARD3 PARG PARN PARVA PATL1 PAWR PAX8 PBX2 PCM1 PCNT PDAP1 PDCD11 PDCD4 PDHA1 PDLIM1 PDLIM2 PDLIM4 PDS5B PEAK1 PEX1 PFKFB3 PGM3 PHACTR4 PHC3 PHF10 PHF2 PHF6 PHIP PHKA1 PHLDB1 PHLDB2 PHRF1 PI4K2A PI4KA PITPNM1 PKP3 PKP4 PLD5 PLEC PLEKHA3 PLEKHA5 PLEKHA6 PLEKHA7 PLEKHG3 PLEKHH3 PLS3 PML PNISR PNKP POLM POLR1A POLR1G POLR2A POLR3E POM121 PPFIA1 PPFIBP1 PPIG PPP1R10 PPP1R12A PPP1R12C PPP1R13L PPP1R14B PPP1R18 PPP1R7 PPP1R9A PPP4R1 PPP4R2 PPP4R3B PPP6R2 PPRC1 PRKAA1 PRKAR2A PRKCA PRKCD PRKD1 PRKDC PROSER2 PRP4K PRPF38B PRPF40B PRPF6 PRR5 PRRC2A PRRC2B PRRC2C PRUNE2 PSD3 PSEN2 PSMD2 PSMD4 PTMA PTPN11 PTPN12 PTPN13 PTPN3 PTPRJ PTPRM PUM1 PXN QSER1 R3HDM1 RAB11FIP1 RAB11FIP5 RAB6A RABEP1 RACGAP1 RAD23B RAI14 RALGAPA2 RALGPS2 RANBP1 RANBP10 RANBP2 RANBP3 RAPGEF1 RASSF8 RB1 RB1CC1 RBL2 RBM12B RBM15 RBM15B RBM22 RBM25 RBM33 RBM34 RBM4 RCOR3 RECQL5 RELB REPS1 RER1 RETREG3 REXO4 RFC1 RFX7 RGL2 RGL3 RHBDF2 RIC8B RICTOR RIF1 RIMS2 RIN1 RIOK2 RIOK3 RIPK2 RMDN3 RMP64 RNASEH1 RNF20 RNF213 RNF31 RNF34 RNF4 ROCK2 RPP38 RPRD1B RPS6KA4 RPS6KB1 RPS6KC1 RPTOR RRAD RRAS2 RREB1 RRN3 RRP1B RSF1 RSL1D1 RSRC2 RTF1 RTKN RUNX1 RYR1 SACK1G SAFB2 SALL2 SAMHD1 SAP130 SAP30BP SASH1 SATB2 SCAF1 SCAF11 SCAP SCARF2 SCFD1 SCML2 SCRIB SEC16A SEC31A SEC61B SECISBP2L SEMA4B SENP3 SENP6 SEPTIN10 SEPTIN9 SERINC1 SET SETD2 SETD5 SETX SF3B1 SF3B2 SFMBT1 SGO2 SGTB SH2B3 SH2D5 SH3KBP1 SH3PXD2A SHC3 SHISA2 SIGIRR SIPA1 SIRT1 SKIC2 SKP1 SLC12A7 SLC15A4 SLC19A1 SLC20A1 SLC23A2 SLC26A2 SLC2A3 SLC2A6 SLC39A6 SLC9A6 SLF2 SLK SLX4 SMARCA4 SMARCAD1 SMARCC1 SMARCC2 SMC1A SMC4 SMCR8 SMG1 SMIM1 SMIM13 SMTN SMU1 SNAPIN SND1 SNX17 SNX24 SNX6 SORBS3 SOS1 SPAG1 SPAG7 SPAG9 SPATA18 SPATS2L SPECC1 SPEN SPINDOC SPP1 SPPL2B SPTAN1 SPTBN1 SPTBN4 SQSTM1 SRCAP SRGAP2 SRPK2 SRRM1 SRRM2 SRSF10 SRSF6 SSH3 SSRP1 ST13 STAG2 STAP2 STAU2 STEAP2 STIM1 STIM2 STK11IP STT3B STUB1 STX1A STX7 SUDS3 SUGP1 SUPT5H SUV39H2 SVIL SYDE2 SYMPK SYNGR2 SYNJ2 SYNRG SYTL2 TACC2 TACC3 TAF7 TAGLN2 TANC1 TANC2 TANK TASOR TBC1D14 TBC1D22B TBC1D2B TBC1D4 TBC1D5 TBC1D8 TBC1D9B TBKBP1 TCEAL3 TCERG1 TCF12 TCF20 TCOF1 TDRD7 TEAD1 TENT4B TFDP2 TFE3 TGFB1I1 TGS1 THOC2 THRAP3 THSD1 TICRR TIMELESS TJAP1 TJP1 TJP2 TLE4 TLN1 TMCC1 TMCC3 TMEM229B TMEM230 TMEM238 TMEM245 TMF1 TMPO TMX1 TNIK TNRC6B TNS1 TNS3 TOM1L1 TOMM70 TOP2A TOP2B TOR1AIP1 TOR1AIP2 TOX4 TP53BP1 TP53BP2 TPM3 TPR TRAF1 TRAFD1 TRIM24 TRIM28 TRIM37 TRIP12 TRPM7 TRUB1 TSC2 TSFM TSHZ3 TSLIG2 TTC7A TTF1 TTF2 TTYH3 TWIST2 TXLNG UBAP1 UBAP2L UBE2O UBE2T UBE4B UBR4 UBXN1 UFD1 UHRF1 ULK1 UNG UPP1 URGCP URI1 USP16 USP28 USP36 USP42 USP47 USP54 UTP14A UTP18 UTP20 UTP3 VAMP3 VAMP5 VAMP7 VAPB VARS1 VAV2 VCAN VCPIP1 VIM VIRMA VPS11 VPS13C VPS13D VPS50 WAPL WASHC2A WASHC2C WASHC4 WDCP WDFY3 WDHD1 WDR4 WDR43 WDR44 WDR48 WDR62 WFS1 WIPF3 WIZ WNK1 WRAP53 WWC1 XKR7 XRN2 YAF2 YBX3 YLPM1 YPEL5 YWHAQ YWHAZ ZBTB1 ZBTB18 ZBTB21 ZBTB44 ZC3H11A ZC3H11B ZC3H13 ZC3H18 ZC3H3 ZC3H4 ZC3HAV1L ZC3HC1 ZCCHC8 ZCRB1 ZDHHC18 ZDHHC23 ZDHHC5 ZEB1 ZEB2 ZFC3H1 ZFHX4 ZFP90 ZFP91 ZMYM4 ZMYND8 ZNF106 ZNF148 ZNF185 ZNF318 ZNF384 ZNF462 ZNF511 ZNF512B ZNF513 ZNF609 ZNF652 ZNF687 ZNF768 ZNF800 ZNF84 ZYX ZZZ3

Column: mmc4.xlsx-KEA2_results-Node_Name
Genes (13): AKT1 ATM ATR CDK1 CDK2 CDK3 GSK3B MAPK14 PDK3 PRKDC SGK1 SGK2 SGK3

Column: mmc5.xlsx-Sheet1-symbol
Genes (1990): AATF ABCC1 ABCC3 ABCC4 ABCC5 ABI1 ABI2 ABL1 ABL2 ABLIM1 ABLIM3 ABR ABRAXAS2 ACACA ACBD5 ACD ACIN1 ACSL1 ACSS2 ACTB ACTN4 ADAM22 ADAM9 ADAR ADCY9 ADD1 ADD2 ADD3 ADGRB2 ADGRG6 ADGRL2 ADNP ADRB2 AEBP2 AFAP1 AFAP1L1 AFAP1L2 AFDN AFF3 AFF4 AFTPH AGAP1 AGFG1 AGGF1 AGPS AHCTF1 AHCYL2 AHDC1 AHNAK AHNAK2 AIDA AJUBA AKAP1 AKAP11 AKAP12 AKAP13 AKAP17A AKAP8 AKAP9 AKT1S1 ALG3 ALG5 ALKBH5 ALYREF AMMECR1L AMOTL2 AMPD2 ANAPC1 ANAPC4 ANK2 ANKHD1 ANKIB1 ANKRD11 ANKRD17 ANKRD2 ANKRD26 ANKS1A ANKS1B ANKS3 ANLN ANO6 ANTXR1 ANXA2 ANXA4 AP1AR APBA2 APBA3 APC API5 APOL2 ARFGAP1 ARFGAP2 ARFGEF1 ARFGEF2 ARFIP1 ARHGAP1 ARHGAP10 ARHGAP11A ARHGAP12 ARHGAP21 ARHGAP23 ARHGAP29 ARHGAP31 ARHGAP32 ARHGAP35 ARHGAP39 ARHGAP45 ARHGAP5 ARHGAP6 ARHGEF10 ARHGEF11 ARHGEF12 ARHGEF16 ARHGEF17 ARHGEF2 ARHGEF26 ARHGEF28 ARHGEF40 ARHGEF5 ARHGEF6 ARHGEF7 ARID1A ARID3A ARID4B ARK2N ARMC10 ARMC9 ARMCX3 ARPC1B ARVCF ASAP1 ASH1L ASPM ASPSCR1 ASXL2 ATAD2 ATAD5 ATF7 ATF7IP ATG16L1 ATG2B ATL1 ATN1 ATP2A2 ATR ATRIP ATRX ATXN2 ATXN2L ATXN3 AXIN1 BABAM1 BAG3 BAHCC1 BAIAP2L1 BAP1 BASP1 BAZ1A BAZ1B BAZ2A BBX BCAR1 BCAR3 BCL10 BCL2L12 BCL2L13 BCL3 BCL7B BCL7C BCL9L BCLAF1 BCOR BEND7 BET1 BICC1 BICD2 BIN1 BIRC6 BLOC1S5 BMP2K BMPR2 BMS1 BNIP2 BOD1L1 BORCS7 BPTF BRAF BRCA1 BRD1 BRD4 BRD7 BRD8 BRD9 BRF1 BSG BTBD7 BUB1 BUD13 BZW2 C10orf88 C11orf68 C17orf75 C1QBP C1orf116 C1orf174 C1orf226 C1orf52 C2CD2L C2CD3 C2CD5 C8orf33 C9orf78 CAAP1 CABIN1 CAD CADPS2 CALD1 CAMK1 CAMKK1 CAMKK2 CAMSAP2 CAMSAP3 CANX CARD11 CARHSP1 CARMIL1 CARS1 CASC3 CAST CASZ1 CAV1 CAV2 CAVIN1 CAVIN2 CBLB CBX1 CBX3 CBX4 CBX5 CBX8 CCAR2 CCDC43 CCDC6 CCDC61 CCDC77 CCDC82 CCDC85C CCDC86 CCDC88A CCDC88C CCDC9 CCDC9B CCM2 CCND1 CCND2 CCNL1 CCNT2 CCNY CCNYL1 CCZ1 CD2AP CD2BP2 CDC16 CDC20 CDC23 CDC26 CDC27 CDC37L1 CDC42BPA CDC42BPB CDC42EP1 CDC42EP3 CDC42EP4 CDCA7L CDK1 CDK11B CDK12 CDK13 CDK14 CDK17 CDK18 CDK3 CDKN1A CDR2 CDR2L CDV3 CDYL CENPA CENPC CENPF CENPH CEP112 CEP152 CEP162 CEP170 CEP170B CEP192 CEP43 CEP55 CEP78 CERS2 CERT1 CGNL1 CHAF1A CHAF1B CHAMP1 CHCHD3 CHD2 CHD3 CHD4 CHD8 CHD9 CHEK2 CHERP CHLSN CHMP3 CHRAC1 CIAPIN1 CIC CILK1 CIT CKAP2L CKAP5 CLASP1 CLASP2 CLASRP CLCC1 CLCN2 CLDN11 CLEC10A CLINT1 CLIP1 CLIP2 CLIP4 CLK1 CLK3 CLMN CLN6 CLNS1A CLSPN CLUH CMTM6 CNEP1R1 CNKSR3 CNN3 CNOT12 CNOT2 CNOT4 CNP CNST COBL COBLL1 COIL COL3A1 COPRS COPS3 CORO7 CPD CPNE3 CPSF1 CRACD CREB5 CREBBP CREBZF CRIP2 CRTC1 CRTC2 CRTC3 CRY1 CRYBG1 CRYBG3 CSF1 CSNK1D CSNK1E CSNK1G3 CTDP1 CTIF CTNNA1 CTNNB1 CTNND1 CTPS1 CTPS2 CTR9 CTTN CTTNBP2NL CUX1 CWC25 CYB5B CYBRD1 DAB2 DAB2IP DAGLB DAPK3 DAXX DBN1 DBNL DCAF8 DCBLD2 DCDC2 DCK DCLK1 DCLRE1C DCP1A DCTN1 DCUN1D5 DDHD1 DDX1 DDX17 DDX18 DDX20 DDX21 DDX24 DDX42 DDX47 DDX54 DDX55 DEK DENND2A DENND2B DENND4C DENND5A DENND5B DENR DFFA DGCR8 DHCR7 DHX57 DIDO1 DIP2B DIXDC1 DKC1 DLC1 DLG1 DLG5 DLGAP4 DLGAP5 DMD DMTN DMXL2 DNAH3 DNAJC2 DNMBP DNMT1 DNMT3A DNMT3B DNPH1 DNTTIP2 DOCK10 DOCK11 DOCK2 DOCK4 DOCK5 DOCK6 DOCK7 DOP1B DOT1L DPF2 DPH2 DPYSL2 DPYSL3 DSG2 DSN1 DSP DST DTL DTX3L DUSP16 DUT DVL2 DYNC1H1 DYNC1I2 DYNC1LI1 DYNC1LI2 DYRK1A DYRK2 EAPP EBAG9 EBF2 ECPAS EDC3 EEF1AKMT2 EEF1B2 EEF1D EEF2K EEIG2 EGFR EHBP1 EHD2 EHMT1 EI24 EIF2A EIF2B5 EIF2S2 EIF3A EIF3B EIF3C EIF3J EIF4A3 EIF4B EIF4EBP1 EIF4ENIF1 EIF4G1 EIF4G2 EIF5 EIF5B EIF6 ELAC2 ELAVL1 ELF1 ELFN2 ELK3 ELOA EMC4 EML3 EML4 ENAH ENSA ENTR1 EP300 EPB41 EPB41L1 EPB41L2 EPB41L3 EPHA2 EPHB2 EPN2 EPRS1 EPS15 EPS15L1 EPS8 EPS8L2 ERBB2 ERBB3 ERBIN ERC1 ERCC5 ERCC6 ERCC6L ERICH1 ESCO2 ESF1 ESRRA ESS2 ESYT2 ETS1 ETV6 EVA1A EVA1B EVL EXOC4 EXOC7 EXOC8 EXOSC9 EXTL3 EZH2 EZR F2RL1 FAF1 FAM110C FAM120A FAM168B FAM177A1 FAM199X FAM53B FAM53C FANCD2 FARP1 FARP2 FAS FASN FBL FBRS FBXO28 FBXO38 FBXO4 FBXW5 FBXW9 FCHO2 FEM1B FERMT1 FGD1 FGD6 FGFR4 FHOD1 FIP1L1 FKBP15 FLNA FLNB FLNC FLT4 FLVCR1 FMN2 FMNL1 FMNL2 FNBP1L FNBP4 FNDC3A FNDC3B FOSB FOSL2 FOXC2 FOXK1 FOXK2 FOXO3 FRA10AC1 FRMD4A FRMD4B FRMD6 FRS2 FRYL FTO FTSJ3 FUNDC2 FXR1 FXR2 FYRD1 FZD6 G3BP1 GAB1 GAB2 GAK GAPVD1 GART GAS2L3 GATAD2A GATAD2B GBF1 GCFC2 GEN1 GIGYF1 GIGYF2 GIT1 GIT2 GJC1 GLCCI1 GLCE GLI2 GLI3 GLI4 GMIP GNL1 GOLGA1 GOLGA3 GOLGA4 GOLGA5 GOLIM4 GOLM2 GORASP2 GPALPP1 GPAM GPAT3 GPATCH2 GPATCH2L GPATCH4 GPATCH8 GPBP1 GPHN GPR161 GPRASP2 GPRC5C GPRIN1 GPS1 GRAMD2B GRIN2B GRIP1 GSE1 GTF2F1 GTF2I GTF3C1 GTF3C2 GTF3C3 GTF3C4 GTPBP4 GTSE1 GYS1 H1-10 H1-2 H1-4 HAPSTR1 HDAC1 HDAC2 HDAC4 HDAC7 HDGFL2 HDGFL3 HECW2 HELB HELLS HELZ2 HEXIM1 HEXIM2 HIRIP3 HIVEP1 HJURP HLA-A HLA-B HLA-C HMCN1 HMGA1 HMGA2 HMGCS1 HMGN1 HMOX2 HNF1B HNRNPA1 HNRNPA2B1 HNRNPA3 HNRNPC HNRNPD HNRNPH1 HNRNPK HNRNPM HNRNPUL2 HOOK1 HOXA3 HOXC10 HP1BP3 HPS5 HRH1 HSF1 HSPA1B HSPA4 HSPA4L HSPA8 HSPB1 HSPD1 HTATSF1 HTT HUWE1 IBTK ICE1 IFI16 IFIT3 IFNAR2 IFT38 IFT54 IGF2BP1 IGF2BP2 IGF2R IKBKE IKBKG IL17RA IL1RAP ILF3 INAVA INCENP INF2 INO80B INPP5E INPP5F INPPL1 INTS12 IP6K1 IPO5 IPO8 IQGAP1 IQGAP3 IQSEC1 IRAK2 IRF2BP1 IRF2BP2 IRF2BPL IRS1 IRS2 ITCH ITGB1BP1 ITPKB ITPR2 ITPR3 ITPRID2 ITSN1 IWS1 JAZF1 JCAD JMJD1C JPH1 JPT1 JPT2 JUNB KANK1 KANK2 KANSL3 KAT5 KAT7 KAT8 KAZN KCMF1 KCNAB2 KCNMA1 KCTD5 KDM1A KDM1B KDM2A KDM2B KDM3B KDM4B KDM4C KDM5C KDM6A KHSRP KIAA0232 KIAA0586 KIAA1143 KIAA1671 KIDINS220 KIF13A KIF13B KIF14 KIF15 KIF18A KIF18B KIF20B KIF21A KIF23 KIF26B KIF4A KIFC3 KIZ KLC1 KLC2 KLC3 KLF3 KLHDC4 KLHL13 KMT2A KMT2B KMT2C KMT2D KNL1 KNOP1 KPNA3 KRI1 KRIT1 KRR1 KRT18 KSR1 KTN1 L1CAM L3MBTL2 LAMTOR1 LARP1 LARP1B LARP4B LARP6 LARP7 LAS1L LASP1 LAT LAT2 LAYN LBR LDAF1 LEMD2 LEMD3 LENG1 LEO1 LIG1 LIMA1 LIMD1 LIMK2 LIN37 LIN54 LMNA LMNB1 LMNB2 LMO7 LMTK2 LNPEP LPIN1 LRBA LRIF1 LRP4 LRRC41 LRRC4B LRRFIP1 LRRFIP2 LRWD1 LSM11 LSM14A LSR LUC7L LUC7L3 LURAP1 LUZP1 LYAR LYN LYST LZTS2 MACF1 MAF1 MAGED2 MAML1 MAP1B MAP1S MAP3K1 MAP3K11 MAP3K2 MAP3K20 MAP3K21 MAP3K3 MAP3K7 MAP4 MAP4K4 MAP4K5 MAP7D1 MAPK1 MAPK12 MAPK8 MAPK9 MARCKS MARK3 MARVELD2 MAST3 MAST4 MATR3 MBD1 MCAM MCM2 MCM3 MCM7 MCM8 MCMBP MCRIP1 MCRIP2 MDC1 MDFIC MDGA2 MDN1 MECP2 MED1 MED13 MED17 MED24 MED26 MEF2A MEF2D MELK MEN1 MEPCE MET METTL14 METTL22 MFAP1 MFF MGA MIA2 MIB2 MICAL3 MICALL1 MID1 MIDEAS MIEF1 MIER1 MINDY1 MINDY2 MINK1 MIS18BP1 MKI67 MLKL MNAT1 MND1 MOB1A MOCOS MON1A MORC2 MORC3 MORC4 MOV10 MPDZ MPHOSPH8 MPHOSPH9 MPP2 MPRIP MPZL1 MREG MRGBP MROH9 MRPS16 MRPS17 MRTFA MSH6 MSL3 MSN MTCH1 MTCL1 MTDH MTFR1 MTFR1L MTMR10 MTMR12 MTMR3 MTMR6 MTSS2 MVP MXRA7 MYBBP1A MYBL1 MYC MYCBP2 MYH9 MYLK MYO18A MYO1E MYO5A MYO9A MYO9B MYOF MYPN N4BP1 NAA30 NAB2 NACA NADK NAP1L4 NASP NAT10 NAV1 NAV3 NBAS NBEAL2 NBN NBR1 NCAPD2 NCAPG NCAPH2 NCBP1 NCBP3 NCDN NCK1 NCK2 NCKAP5L NCOA1 NCOA3 NCOA4 NCOA7 NCOR1 NCOR2 NDC1 NDC80 NDRG1 NDRG3 NEDD4 NEDD4L NEK9 NELFE NEMF NES NF1 NFAT5 NFATC2 NFATC2IP NFATC3 NFIA NFIB NFIC NFIX NFKB1 NFKB2 NFRKB NHERF1 NHS NHSL1 NHSL3 NIBAN1 NIFK NINL NIPAL4 NIPBL NKAP NKRF NKTR NKX2-4 NMD3 NMT1 NMT2 NOAZFP NOC2L NOC3L NOL4L NOL8 NOLC1 NOP2 NOP56 NOP58 NOSIP NOTCH2 NPHP3 NPM1 NR2C1 NR2C2 NRBP1 NRBP2 NRK NSD1 NSD2 NSD3 NSMAF NSMCE3 NSRP1 NSUN2 NUAK1 NUAK2 NUCKS1 NUCLEOLIN NUDCD1 NUF2 NUFIP2 NUMA1 NUMB NUP107 NUP153 NUP155 NUP188 NUP214 NUP35 NUP50 NUP98 NUSAP1 OBI1 OBSL1 OCIAD1 OCLN OFD1 OGA OGFR OIP5 OPTN ORAI2 ORC2 OSBP OSBPL10 OSBPL11 OSBPL3 OSBPL6 OSBPL8 OSTF1 OTUB1 OTUD4 OTUD5 OTUD7B OXSR1 PABIR1 PABIR2 PACS1 PACS2 PACSIN3 PAK1 PAK2 PALB2 PALM2AKAP2 PALS1 PAN2 PANK2 PANK4 PANX1 PAPOLG PARD3 PARD3B PARG PARN PARP12 PARP4 PARVA PATJ PAWR PAX8 PAXBP1 PBRM1 PBX2 PCM1 PCNP PCNT PCNX1 PCYT1A PDAP1 PDCD11 PDCD4 PDE4D PDHA1 PDLIM1 PDLIM2 PDLIM4 PDS5A PDS5B PDXDC1 PDZD8 PDZK1IP1 PEAR1 PELP1 PEX1 PFAS PFKFB2 PFKP PGM2L1 PGM3 PGRMC2 PHACTR2 PHACTR4 PHC3 PHETA1 PHF14 PHF2 PHF23 PHF6 PHF8 PHIP PHKA2 PHLDA3 PHLDB1 PHLDB2 PHRF1 PI4K2A PI4K2B PI4KA PI4KB PIAS1 PIAS2 PIEZO1 PIGB PIK3C2A PIK3C3 PIK3R2 PIK3R4 PIKFYVE PITPNM1 PJA1 PKD2 PKMYT1 PKN1 PKP2 PKP3 PKP4 PLA2G4A PLCB3 PLCB4 PLCH1 PLD5 PLEC PLEKHA5 PLEKHA6 PLEKHA7 PLEKHG3 PLEKHG4 PLEKHG4B PLEKHH3 PLIN3 PLS3 PML PNISR PNN POLA2 POLE4 POLR1A POLR1F POLR1G POLR2A POLR3E POM121C POMT2 POP5 POR POU3F4 PPAN PPFIBP1 PPFIBP2 PPHLN1 PPIG PPIP5K1 PPIP5K2 PPM1G PPM1H PPME1 PPP1R11 PPP1R12A PPP1R13L PPP1R1A PPP1R2 PPP1R26 PPP1R3D PPP1R3G PPP1R7 PPP1R9A PPP2R5A PPP4R1 PPP4R2 PPP4R3B PPP4R4 PPP6R1 PPP6R2 PPRC1 PRDM2 PRDX6 PRKAA2 PRKAR1A PRKAR1B PRKAR2A PRKCA PRKCD PRKCE PRKCQ PRKD2 PRKD3 PRKDC PROSER2 PRP4K PRPF31 PRPF40A PRPF40B PRR11 PRR12 PRR5 PRR5L PRRC2A PRRC2B PRRC2C PRUNE2 PRX PSD3 PSEN1 PSEN2 PSIP1 PSMD2 PSMD3 PSMD4 PTDSS1 PTDSS2 PTEN PTGES3 PTMA PTMS PTPN1 PTPN11 PTPN12 PTPN13 PTPN14 PTPN2 PTPN21 PTPN3 PUM1 PURB PWP1 PXN PYM1 QSER1 QSOX2 QTRT1 RAB11FIP1 RAB11FIP5 RAB12 RAB2A RAB3GAP2 RAB3IL1 RAB6A RABL6 RACGAP1 RAD18 RAD23B RAF1 RAI1 RAI14 RALBP1 RALGAPA1 RALGPS2 RALY RANBP1 RANBP10 RANBP2 RANBP3 RAP1GAP RAPGEF1 RAPGEF2 RAPH1 RASAL2 RASSF6 RASSF8 RB1 RB1CC1 RBBP4 RBBP6 RBL1 RBL2 RBM10 RBM12B RBM14 RBM15 RBM15B RBM22 RBM26 RBM33 RBM34 RBM39 RBM5 RBM7 RBMS2 RBMX RBSN REEP4 RELCH RELL1 REPIN1 REPS1 RER1 RERE RETREG3 REXO1 REXO4 RFC1 RFFL RFX5 RFX7 RGL2 RGL3 RGPD5 RHBDF2 RIC1 RIC8A RICTOR RIF1 RIMS2 RIN1 RING1 RIOK2 RIOK3 RIPK2 RIPOR1 RMDN3 RMI1 RNASEH1 RNASEH2C RNF113A RNF152 RNF169 RNF181 RNF20 RNF213 RNF214 RNF31 ROCK2 RPA4 RPAP2 RPAP3 RPL13 RPL15 RPL19 RPL24 RPL27A RPLP2 RPS14 RPS2 RPS20 RPS3A RPS5 RPS6 RPS6KA3 RPS6KA4 RPS6KB1 RPS6KC1 RPTOR RRAD RRAS2 RREB1 RRN3 RRP12 RRP15 RRP1B RRP8 RRP9 RRS1 RSF1 RSL1D1 RSRC2 RTCB RTF1 RTKN RTN3 RTN4 RUNX1 RUSC1 RYBP RYR1 SAC3D1 SACK1H SACS SAFB SAFB2 SALL2 SAMHD1 SAP30BP SART1 SASH1 SATB2 SCAF1 SCAF11 SCAI SCAMP3 SCAP SCARF1 SCARF2 SCD SCRIB SEC16A SEC23IP SEC24D SEC31A SEC61B SEMA4B SEMA4C SENP1 SENP3 SENP6 SEPTIN9 SERBP1 SERINC1 SESN2 SET SETD1A SETD2 SETX SF3A1 SF3A3 SF3B1 SF3B2 SFMBT1 SGO2 SGPP1 SH2B3 SH2D3A SH2D5 SH3BP1 SH3BP5L SH3PXD2A SHANK1 SHANK2 SHB SHC1 SHC3 SHISA2 SHISAL2A SHROOM3 SHROOM4 SIGIRR SIN3A SIPA1 SIPA1L1 SIPA1L3 SIRT1 SIRT6 SKA3 SKIC2 SKP1 SKP2 SLAIN2 SLC12A4 SLC12A7 SLC19A1 SLC1A1 SLC20A1 SLC23A2 SLC26A2 SLC2A3 SLC35G2 SLC35H1 SLC38A10 SLC38A7 SLC4A2 SLC4A4 SLC61A1 SLC66A2 SLC7A6OS SLC9A1 SLK SLTM SLU7 SLX4 SMARCA1 SMARCA4 SMARCAD1 SMARCC1 SMC4 SMCR8 SMG1 SMG5 SMG9 SMIM13 SMN1 SMPD4 SMTN SMU1 SMURF1 SNAPC4 SNAPIN SNRK SNRNP70 SNRPG SNTB2 SNX17 SNX2 SNX24 SNX27 SNX29 SNX3 SNX30 SNX6 SNX8 SORBS2 SOS1 SP100 SP110 SP3 SPAG1 SPAG5 SPAG7 SPAG9 SPATS2L SPECC1 SPECC1L SPEN SPG21 SPINDOC SPNS2 SPP1 SPPL2B SPTAN1 SPTBN1 SPTBN4 SQSTM1 SRCAP SRCIN1 SRFBP1 SRGAP1 SRGAP2 SRPK1 SRPK2 SRRM1 SRRM2 SRRT SRSF10 SRSF11 SRSF3 SRSF4 SRSF6 SRSF8 SRSF9 SSBP4 SSH3 SSR3 SSRP1 STAG1 STAMBPL1 STAP2 STARD13 STAT1 STAT3 STAU2 STEAP2 STIM1 STIM2 STK11IP STK26 STK3 STK32C STK4 STMN1 STRAP STRIP1 STRIP2 STRN3 STRN4 STT3B STUB1 STX4 STX7 STXBP5 SUB1 SUDS3 SUGP1 SUGP2 SUGT1 SUN1 SUPT20H SUPT5H SUV39H1 SV2A SVIL SYDE1 SYNE1 SYNE2 SYNGR2 SYNJ2 SYNM SYNPO SYNRG SZRD1 TACC1 TACC2 TACC3 TAF1 TAF3 TAF6 TAGLN2 TALDO1 TANC2 TANK TAOK2 TASOR TASOR2 TAX1BP1 TBC1D1 TBC1D10A TBC1D10B TBC1D14 TBC1D15 TBC1D16 TBC1D22A TBC1D4 TBC1D5 TBC1D9B TCEA1 TCEAL3 TCF20 TCOF1 TCP1 TCP11L1 TDRKH TEAD1 TEP1 TERF1 TERF2IP TEX10 TFDP1 TFDP2 TFE3 TFG TFIP11 TFPT TGFB1I1 TGOLN2 TGS1 THOC2 THOC5 THRAP3 THSD1 THUMPD3 TICRR TJAP1 TJP1 TJP2 TLE4 TLK2 TLN1 TMBIM1 TMCC1 TMCC3 TMEM106B TMEM131 TMEM163 TMEM229B TMEM245 TMEM51 TMEM63A TMEM63B TMEM9 TMEM94 TMF1 TMPO TMX1 TNFAIP3 TNIK TNRC18 TNRC6B TNS1 TNS2 TNS3 TNS4 TOM1L1 TOMM34 TOMM70 TOP1 TOP2A TOP2B TOPORS TOR1AIP1 TOX4 TP53 TP53BP1 TP53BP2 TP53I11 TPM1 TPM3 TPR TPRN TPX2 TRAF1 TRAFD1 TRAPPC12 TRAPPC8 TRIM2 TRIM24 TRIM28 TRIM32 TRIO TRIP10 TRIP12 TRMT1 TRPS1 TRPT1 TRUB1 TSC1 TSC22D4 TSFM TSHZ3 TSLIG2 TSR3 TTF1 TTYH3 TWIST2 TXLNG TYK2 U2SURP UBA1 UBA5 UBAP2 UBAP2L UBE2O UBE2T UBE3A UBE4B UBN2 UBR4 UBR5 UBXN1 UBXN2B UBXN7 UCHL3 UFD1 UGP2 UHRF1 ULK1 UNC45A UNC93B1 UNG UNK UPP1 URGCP URI1 USO1 USP1 USP10 USP15 USP16 USP24 USP28 USP3 USP33 USP34 USP36 USP42 USP47 USP5 USP54 USP6NL USP7 USP8 UTP14A UTP18 UTP20 UTP3 UVSSA VAMP3 VAPB VCAN VCL VCPIP1 VDAC2 VDAC3 VEZT VIM VIRMA VPS13D VPS26B VPS35 VPS50 VRK3 VSIR WAC WAPL WASHC2A WASHC2C WASHC4 WASL WBP11 WDHD1 WDR20 WDR26 WDR33 WDR4 WDR44 WDR47 WDR48 WDR62 WFDC3 WFS1 WHAMM WIPF2 WIPF3 WIPI2 WIZ WNK1 WNK4 WRAP53 WWC1 WWC3 WWOX XKR7 XPC XPO1 XRCC1 XRCC6 XRN2 YAF2 YAP1 YBX1 YBX3 YES1 YLPM1 YTHDC2 YWHAQ YY1AP1 ZBTB1 ZBTB18 ZBTB21 ZBTB7A ZBTB8A ZC2HC1A ZC3H11A ZC3H11B ZC3H13 ZC3H14 ZC3H18 ZC3H7B ZC3HAV1 ZC3HAV1L ZC3HC1 ZCCHC8 ZCRB1 ZDHHC18 ZDHHC5 ZDHHC8 ZEB1 ZEB2 ZFAND5 ZFC3H1 ZFP91 ZFYVE16 ZFYVE19 ZFYVE9 ZHX3 ZMYM2 ZMYM4 ZMYND8 ZNF106 ZNF185 ZNF217 ZNF281 ZNF318 ZNF384 ZNF395 ZNF444 ZNF462 ZNF507 ZNF512B ZNF513 ZNF516 ZNF579 ZNF580 ZNF608 ZNF609 ZNF618 ZNF638 ZNF639 ZNF652 ZNF687 ZNF692 ZNF800 ZNF827 ZNF830 ZNF84 ZRANB2 ZYX ZZZ3

Column: mmc6.xlsx-KEA2_enrichment-Node_Name
Genes (9): CDK1 CDK2 CSNK2A2 GSK3B MAPK10 MAPK14 PDK2 PDK3 RPS6KA3
